Paper: PMC13720821
Gene lists read by software from the paper's tables and supplementary files (Rummagene). Names were converted to human gene symbols, whatever the organism studied; row order is not kept.

Column: mmc2.xlsx-Supplementary_Table_3-Unnamed_1
Genes (68): ST6GAL2 PLTP RGS12 TRMU MTF1 ZNF827 ZNF512 PLAG1 PDE3A INSR WIPF2 PDZD8 XIRP1 DNAJC5 PSME4 PDZD2 PNPLA2 LIMD2 RPUSD3 ARSI TSTD2 ADD1 FBXO5 ABI2 IL17RA HAUS3 MAP3K1 ABHD14A SOAT1 TWF1 BICD2 PGBD5 PRDM1 TAOK3 SOD3 SUPT7L USF3 STX11 IL17RC INO80D SLC16A6 ABL2 SGCD KLF7 FAXC AHRR MRTFB ZFC3H1 DGKD PDS5A PDGFRB GP5 TET3 UGGT1 MAP1A MLXIP EFNA5 ESRRG PRKD3 ATRN WAS AMIGO1 OXCT1 RAB11FIP2 USP49 ATAD2 PGAP6 SSH2

Column: mmc2.xlsx-Supplementary_Table_6-Unnamed_1
Genes (40): MLXIP PDZD8 ABI2 ATRN RAB11FIP2 AHRR PDE3A IL17RA ZNF827 USP49 KLF7 PGBD5 FAXC MRTFB ATAD2 ESRRG PDGFRB SLC16A6 SGCD TET3 MAP3K1 USF3 BICD2 RGS12 XIRP1 SUPT7L PDZD2 PRKD3 TRMU SSH2 PLAG1 MAP1A INO80D MTF1 DNAJC5 DGKD ABL2 ZNF512 UGGT1 PGAP6
